Paper: PMC6439355
Source: Rummagene, which extracts columns of genes from supplementary tables. Genes are given as human symbols even where the study used another organism, and not in the table's order.

Column: fonc-09-00161.nxml--Unnamed_0
Caption: cancers with those in normal tissue samples by using ONCOMINE databases (Figure 1 and **Table 1**)  The transcription levels of E2F family members in between different types of OC and ovarian normal tissues (ONCOMINE)E2F1E2F2E2F3E2F4E2F5E2F6E2F7E2F8
Genes (8): E2F1 E2F2 E2F3 E2F4 E2F5 E2F6 E2F7 E2F8
